Gene lists read by software from the paper's tables and supplementary files (Rummagene). Names were converted to human gene symbols, whatever the organism studied; row order is not kept.

Genes (8): B2M, CCL2, CCL20, CHI3L1, CXCL8, HPRT1, IL33R, TNF
Column: Datasheet3.pdf-2-Gene

Genes (28): ADRB2, B2M, CCL11, CCL17, CCL2, CCL20, CCL26, CHI3L1, CRLF2, CSF2, HMBS, HPRT1, IL13, IL25, IL33, IL33R, IL4, IL5, MRC1, MS4A2, POSTN, PTGDR2, STAT6, TBP, TFRC, TNFRSF4, TNFSF4, TSLP
Column: Datasheet3.pdf-3-Gene_code

Paper: PMC12683351
